Paper: PMC10346370
Source: Rummagene, which extracts columns of genes from supplementary tables. Genes are given as human symbols even where the study used another organism, and not in the table's order.

Column: ECE3-13-e10263.pdf-4-Unnamed_2
Genes (5): CAT TBX1 TAT SERPINA1 ATM
